Paper: PMC7005250
Gene lists read by software from the paper's tables and supplementary files (Rummagene). Names were converted to human gene symbols, whatever the organism studied; row order is not kept.

Column: DataSheet_1.docx-2-Gene
Caption: major depression were excluded. Patients and controls were recruited between 2003 and 2006 ( **Supplementary Table 1**)  Click here for additional data file
Genes (11): CSNK1E FARP1 KCNK16 TBC1D28 PDE4D MAD1L1 XRCC3 MRRF PLVAP SEC14L1 PLCL2
